Paper: PMC11749484 (part 3 of 4)
Source: Rummagene, which extracts columns of genes from supplementary tables. Genes are given as human symbols even where the study used another organism, and not in the table's order.

Column: lnae036_suppl_supplementary_tables_s2.xlsx-Down-regulated-GSE92324
Genes (1402): DNAJC12, ZDHHC18, KIR2DL3, FXYD6, AIF1, TSPAN12, RAB3IL1, PIK3AP1, LAX1, RBP1, RUNX3, GZMK, HTR2B, NCAM1, TSPAN15, ALOX12, TUBA4A, RHOQ, ETNK2, CORO1C, TMEM156, VCAN, PHOX2B, ARHGEF28, RUBCNL, SPN, SLC19A3, PTPRR, NCKAP1L, CD163, SFN, LYL1, TYMP, CHEK2, RNASE1, CLDN4, XPNPEP2, TARP, FILIP1L, GP6, COX11, APOD, GIMAP6, RAB38, ITGAX, COL22A1, HABP2, BICD1, RIN3, EFNA1, DIAPH1, SLFN13, TBXAS1, ENPEP, CD226, FAM181B, FYB1, DEFB107A, PLA2G2A, MMD, P3H2, ZNG1A, ATP2C2, NTRK2, SAXO4, RAB32, IRAG2, GPR183, C1QC, SORBS1, TBC1D10A, SEL1L3, NNMT, MLPH, LGALS14, ST3GAL5, CAV2, IGF2, ROPN1B, MGP, PLA2G1B, TPM2, SOD2, CELF2, STAP1, AGTR1, SGIP1, CRB2, CNR1, PRKCB, RAPGEF5, METTL8, PHAF1, PLVAP, H3C2, ZNF569, CD74, TAS2R5, SLC22A4, FGA, PDPN, FAM20A, MET, ST3GAL1, COTL1, IGFBP7, GIMAP4, SLAMF6, TXNRD1, NPPA, SUSD3, TPCN1, TMPRSS4, PECAM1, TGFA, WEE1, CABLES1, FAAH, CDYL2, CIP2A, DTX3L, HLA-DRA, ITM2A, TMEM140, EDEM1, DOK5, BTLA, MTHFS, ADGRG5, ABI3, MEAK7, DPH3, P2RY13, C15orf62, DUSP23, RBP4, LAMC2, MEGF6, RNF32, BDKRB1, DNASE1L3, TMEM131L, PHETA2, PHC2, STOM, ANXA13, KRT75, CDC25B, METRN, EFEMP1, PLAUR, TMEM71, MTHFD1L, C1QTNF8, C1QA, ALOX5AP, GZMA, GPR27, RBPMS, TNFAIP6, THSD1, LIX1L, CDH17, MUC19, APOL6, SHFL, DPYD, UCHL1, ELOVL3, MRPS2, HLA-G, CD53, PDIA5, TTC39C, PAPLN, SRPX2, CLEC10A, ARHGDIB, ADAM8, EVI2B, ITGA2, FASLG, LST1, MB, DAPK1, FSD1, SNX20, FAM20C, SPTBN1, CCND2, CCL3, TRPC6, KIAA0513, PPP1R14B, HOMER3, LAT2, TRAF5, MYBPH, IL2RB, LYPD1, GPNMB, ETS2, C1orf116, AOAH, GAS1, TBC1D2, TLN2, SMARCD3, NCF4, CCL20, ZC3H13, TMEM92, SRPX, OR4D6, CX3CR1, IL15RA, VAV3, TMOD2, ITK, CMPK2, TIMP1, RAMP3, ITGAD, SLC38A1, ELMO1, CD163L1, NOS3, FAM161B, ARHGAP31, RDH10, OAS2, TNS2, PMP22, TPGS1, CTNND2, DEGS1, RHOH, FMNL2, PROM1, SPON2, BST2, CSF3R, SIGLEC7, SLCO4A1, NAGA, ICAM2, GFPT2, HLA-DOA, RRAS2, SEC61A2, DPP9, SORCS1, APOC2, TMC8, EVC, DCTPP1, PTPN20, CD55, HNF4G, CCDC184, SOX9, EHBP1L1, CARHSP1, ROR2, GFRA1, FGB, CCDC60, SNAI1, CCL23, RANBP3L, ZAP70, CD2, HIC1, NRTN, EHD3, TNFRSF1A, SLC44A1, SLC9A9, DCDC1, CD47, ENO2, OSCP1, ANXA10, KIR3DS1, BMP6, TUBB3, FCMR, CRP, KIR2DL4, ST6GALNAC4, ACTA1, DLX2, SLC45A3, CLEC4A, XCL2, KNL1, LRRC2, PIM1, DOCK10, KIR3DL2, SLC16A7, CALHM2, TIMP3, LRRN4CL, BTK, ZDHHC14, TNF, EDNRB, PCDH15, GBP1, FLT3, MBD2, DNAJB9, S100A16, TGFB2, PLN, FAXC, CPA3, PTPRCAP, SPC25, EMP1, CPNE6, DNER, INSIG2, LITAF, SPINK2, C1orf162, GPX3, EVI2A, GFOD1, FBXO2, RHPN2, TYROBP, TRNP1, LRRC75A, NABP1, SIRPA, SERPINB4, SLC16A4, C6orf141, HTR2A, GPBAR1, CATSPERB, FPR3, SH2B3, TIPE2, NFE2, MYO7A, PXDC1, CCN6, KRT24, DDX6, EPB41, SNX18, KLRB1, CCDC198, HNF1B, SPINK1, RTP3, TEX15, NIBAN1, CCDC3, CD79A, MELTF, PLAAT4, C22orf31, CATSPERZ, SCTR, FAM3C, TPM4, TRPV2, FCGR1A, TRIM27, MMP7, PDILT, ITGB1BP2, PPP1R14C, DTNA, CNTNAP4, OSBPL10, CD7, RASA2, PPFIA2, IER3, MMRN1, AQP9, CCL3L3, DCPS, SIGLEC5, BCAS4, SPAG1, PHYHIPL, TMC7, H2AC6, CTTNBP2NL, ZCCHC24, GTSE1, CYP2C9, CD247, NCR3, ST6GAL1, HAVCR2, RSPO3, ZDHHC13, HLA-DQB1, GADD45A, ARLN, MLLT11, IRX3, KIAA1755, CLPS, GUCY1A2, IL4R, FCN1, CYP4F11, ETHE1, KLHL13, ACHE, LRRC66, F5, ARSL, MYD88, DPP4, RIN2, VPS13D, GAST, CTSW, STX11, ST6GALNAC6, PVRIG, PCDH17, IFNLR1, AKNAD1, PROCR, TMEM45A, PDE10A, C20orf141, OTUB2, ALPK2, BTN3A1, DNAAF8, SRSF12, MTF1, TLE2, CHI3L1, HAO1, PTPRO, SLFN11, HLA-DPA1, KCNIP2, ARSB, PAX8, TLR8, COL17A1, CD69, TLR10, OAS3, P2RY8, DEPTOR, IGSF3, ADRA2A, VSIR, ITGA3, TSPAN8, LY86, RGS6, CAPN9, MYOM3, ATP10D, MNDA, OASL, GCFC2, ASPHD2, PTPN22, MST1R, LMCD1, DNAH12, IGSF6, RPL22L1, CD160, NUTM2D, S100A1, RGS16, DEPDC1B, ZNF658, STRN3, GRB7, CLCF1, KREMEN1, ABCB1, PAEP, KIR2DL5A, GIMAP5, TBC1D3C, ENTPD1, COMP, FHL2, HCST, BATF2, IGLL1, LILRA2, GPR18, LY96, ERP27, ADGRV1, KIR2DS5, EPAS1, ABLIM3, APOL3, PRAM1, SLC2A13, CD3D, GBP2, DOK2, BCL6, THPO, CRYL1, PAPSS2, TGM2, ABL2, LAMA4, MIP, ARID5A, TNIK, SLC15A4, CD68, IRX5, C4BPB, PARVG, TLR7, PGM5, SEMA4D, TMEM163, PXYLP1, GPR132, CHDH, PLPP4, TPO, IL1B, CHST15, FPR1, LGI2, ST6GALNAC5, ANG, LIMK2, AKR1B10, UCMA, CEBPA, ARHGAP23, CCR2, SERPINB8, FGD6, SMPDL3A, KCNQ2, TMEM108, TLX3, MAOB, CSGALNACT2, APOBEC3H, TEK, CD37, MAP9, NAV3, BRINP2, SLC6A12, ZBTB26, LIMK1, MAJIN, SEMA7A, S100A4, SNCA, FNDC8, HLA-F, TRAT1, VASH1, HCLS1, INPP4B, LTB, ZDHHC15, VCAM1, PIK3R6, LURAP1L, PROS1, CHRDL2, GFI1, PKIG, RNASE4, DHRS7C, IDI2, SYNE2, CACHD1, FICD, KLK12, SLC1A5, HSD3B7, EEF1A2, CYP3A5, ZNF683, ACAA2, GPR82, STRADB, TSPAN32, CORO1A, CTSC, RNASE6, DOCK8, SLC1A1, ESR2, ADCY4, COXFA4L2, TTLL12, C1QB, SERPINF1, AGT, RGS20, S1PR4, CYBRD1, CCDC152, PCDHA4, DUSP5, HDC, ATF3, LIPC, GPR4, TMC5, FGF7, IRAK2, RIPOR3, CTSG, POTEH, PPP1R12C, CCNE2, FLT3LG, FXYD2, KIF12, TMEM150C, KDR, LRIG3, CARD16, GAPT, OR1S2, PTGER4, ERN1, STAB1, GLT1D1, LRRC4, RUNX1, RARRES1, MAP3K5, ARHGAP9, KLRC1, RAC2, LAIR2, BTN3A2, FLNA, PPP2R5A, TMEM51, ERO1B, GTSF1, SAMSN1, PLCB2, MAP7D1, TEX101, JPT1, ITGAM, IGFBP6, OAS1, KIF9, CDKN2B, HNMT, FGD3, IFI16, CXCL14, BAIAP3, COX20, SNX10, SPSB1, HAVCR1, MILR1, LDLRAD3, PLAGL1, GLUL, GJA1, CASP1, OLIG3, CCL4L2, HDAC7, EPHB2, GBP5, C1QTNF4, TENT5B, HSPB7, JAML, GGT7, C1R, CCL21, DHX16, OMD, C1QTNF3, SLPI, CD79B, PRRX2, CSF1R, PLAC8, TOR4A, KLRD1, CLEC1A, AIF1L, HM13, TBC1D2B, STARD5, CD38, SASH3, MTCL2, PYHIN1, ADA, RTP4, AKR1B15, MSN, BPI, ARID5B, DPEP2, SNX29, PRKN, SYNM, SVEP1, IL7, SLC22A5, TMEM102, PLPP1, MXRA8, SLC43A3, BOC, PTPN14, BCAM, C8B, PCBP3, HAND2, APOE, SH3BP1, ECE1, PLP2, KCNMB1, N4BP3, ETAA1, ADH1A, LRRC8B, BCAS1, HAS2, KRT86, SESTD1, ADGRL2, BCL3, CPNE9, MAOA, RASAL2, DDX52, PSD, FRMD7, EOMES, RPP25, ANXA4, C3, JUNB, RUMY4, RASGRP2, SLC35G2, SPOCD1, CD40, ATP8B4, SLC40A1, VAT1, CEMP1, C19orf47, RTN1, HSPB6, SLC23A3, KNG1, COLEC11, GPR6, CCDC78, NUPR1, ACKR1, LIF, CLIC4, IL18BP, NUF2, S100A9, DOCK2, CD14, ZNF385A, RHOD, PSORS1C1, APOBEC4, CA10, CRYBB1, TIAM1, NPL, PLSCR1, ACAP1, B3GNT8, ATXN7L1, PSTPIP1, CALHM5, GBP4, TREM2, ZPLD1, CD3E, P2RY10, CCIN, CCR1, SLC35F6, GIMAP7, CPS1, GPRC5B, KIAA0040, LILRB2, IL32, APBB2, MDFIC, NFKBIZ, CLPB, IL6ST, WAS, GPR65, APLP2, RGS10, C4BPA, ZNF385D, SLC6A20, DLGAP3, CD4, SLC7A2, MC5R, PRF1, GLI1, ECSCR, PIK3CD, LRATD2, SRGN, RAB37, CTSK, USP20, PRPF40B, TUBB6, ABCC3, RELB, C2CD4B, SAMD12, CDC7, C5AR1, STK26, CD300A, PANX1, NRBF2, SAXO1, PRR16, APOA1, HKDC1, IGFBP1, GPC3, NRP1, LTK, CXCL12, POU2AF1, CYTH4, ZNFX1, SMTN, ABCA4, LY6E, MUCL3, GPR34, TMEM63C, RIMKLB, KCNK5, TMEM270, FSIP1, HSFX1, CPXM1, RBM39, LGALS9C, ANKRD20A1, IGFBP4, PTGDR, AQP3, CYSLTR1, APOBEC3G, TNFAIP2, CLMB, MS4A6A, E2F8, TMEM217, LEPROT, CLDN10, HLA-DRB4, HLA-DPB1, STAT4, TPM1, RCSD1, FNDC7, INAVA, KLRC3, DRAXIN, SGK2, SLCO4C1, TMPRSS2, SH2D4A, FCER2, INPP5D, MLKL, INHBB, IL10RA, MRAS, VNN1, HS6ST3, MAFF, TGFB3, ABCA6, ITGB2, SERPINB7, KLF6, IDO1, ACADSB, NXF2B, HTRA1, IL7R, DHRS3, KCNC4, GALNT15, CADPS2, UGT1A7, MAPK4, CPB1, LYSMD2, PDLIM4, CCL3L1, SERPING1, FAM135B, GPRIN1, SPX, KIR2DL1, CADM4, LCP2, PID1, MYO1F, KRT81, FAM167B, SCCPDH, FKBP1B, HSPG2, SLA, FBXO32, LGALS9, SAMD3, CCL15, CXCR4, SLC7A5, MSRB3, SCLY, ATP8A1, ADAM19, SSR2, EPB41L3, ATP8B2, APBB1IP, IKZF1, C4orf36, TRIM75, TNFRSF6B, BCAR1, GYPC, SCARB1, CST7, SBNO2, SYT1, GAREM1, TEAD4, PPP1R18, SCIN, EMCN, FCGR2A, AVIL, HLA-DQA1, PISD, MSMP, SLC9D1, SELENOM, SVOPL, MITF, MICAL1, SLAMF8, MAF, KIF21B, HCK, CNN1, DPYSL4, TOX3, ACSM5, LEPR, TM6SF1, MUC16, RNASE2, CCDC69, FGD2, FCRLA, CFH, TIPE3, CARNS1, CYP4F22, PLEK, STAB2, SRC, NPM1, LYPD3, PGBD5, FILIP1, FZD9, CTSA, TMEM252, KIR2DS1, PTGES, CPXM2, LSMEM1, AGR2, ADAMTS9, IKBIP, VGLL3, ZBP1, CYBA, IFI27L2, IMPA2, MYO1G, FHL3, SIGLEC10, TCN1, CTSS, GOLM1, IGF2BP2, FAM110D, ARL9, EOGT, UCN2, GRAMD1C, HCRTR1, PPARGC1A, BAIAP2L1, ZCCHC2, TAS1R2, GAS6, SLC15A1, LRRC25, MTMR7, MAZ, ANGPTL5, HFE, ORM2, MMP13, FAM90A5, FMOD, ADAM23, MAP4K1, TRIB3, IFITM1, SPI1, MICAL3, HAL, DUSP1, ZFP36L2, CD48, MYO3A, TGM3, DAB2, CR1, PTGIS, THBS1, NLRC4, OSMR, LILRB4, FSTL1, HAMP, CD209, CD6, ENG, LCP1, SELP, CIMAP1C, SOCS3, MX2, PDLIM3, IFI30, CLSTN2, SLC7A7, PAMR1, TSPAN4, RAB33A, STING1, TNFAIP8, PRRG1, ITGB5, GMFG, EBI3, TBXA2R, CDH13, AGTRAP, MOCS1, KCNK17, RIMS3, ABCB4, LAMB3, ITGAL, MYL9, RAB40B, LCN2, P4HA3, MALL, SDCBP2, SLC22A23, NMUR1, GOLT1A, SLC36A4, RND3, HMOX1, KLKB1, FGL2, ULK4, CFL2, IFFO1, RASGRP1, FHL5, AGPAT5, CYP4V2, IL12A, ERBB4, CPVL, CDA, WT1, NCOA7, CLEC9A, SOST, EIF4E3, ZMAT4, DYSF, PLAT, TPSAB1, CAMTA2, ALDH3B1, SESN3, SYT9, IRX6, GAB1, TMEM41A, TLNRD1, GOLGA6B, CITED2, HOXD8, KCTD12, ASS1, ZFP57, LAPTM5, GGT5, LAMC1, AJM1, P2RY6, AEBP1, LMOD1, IFIT3, IRF8, SLC9B2, ADGRF1, FST, TINAGL1, MAGI3, SP140L, ITGB3, KLRC2, MS4A7, MMP14, ZNF519, ANKRD18A, FAM241A, CSDC2, FYN, NEMP2, SMIM3, ELL2, CCL5, CSF2RA, KIR3DL1, PXK, UTS2R, PLCD3, RNF217, SP140, ANKRD55, RGS18, MAP1A, PDE2A, SLC2A5, CD300C, FNDC4, MS4A2, HAS3, BMPER, OR1A1, HS3ST1, PKDCC, PKP4, KCNK6, SGCE, LYN, PRODH, TTC36, SNPH, MX1, CDKN2C, EMP3, RBM3, CD96, PCDHB8, ATP2B3, RNF19B, CAPN11, HAP1, THBD, TPSB2, SP5, C2, VRK3, TSPAN1, RIPOR2, MLIP, GCSAML, CLDN5, NPPB, CLEC4E, AGAP2, TGFB1I1, FERMT3, SLC2A3, LIMS2, NKG7, BAG2, NCF1, DYDC1, ISG15, PLEKHA4, AOX1, FLRT3, C1S, CD302, PLB1, SEMA3A, GAB3, PHLDB2, TMEM45B, C2CD4A, MCU, DIPK1A, CLEC12A, PLAAT3, GNLY, IL12RB1, SCGB2A2, ELF3, TMEM176A, PODN, HSPA6, ADRB2, TMEM37, ADAMTS4, TRIM69, CYP2S1, EML1, GJB4, GNAI1, SNTB1, ICOSLG, SGCA, AHNAK2, MRGPRF, H4C16, CD59, C11orf16, GNAI2, CP, TMIGD2, ZNF703, C1QTNF1, NUDT10, KRTAP9-4, NLRC5, CDH3, FCER1G, ACOT6, GPR84, PTGER2, VEGFA, CPA4, ABLIM1, ADCY1, WNT5B, UBD, ISM1, BCL2L10, HHIPL2, CCDC148, NEXN, EPS8L3, LRRC31, GPR68, SLC6A13, PDE7A, NKD2, LAPTM4B, GUCY1B1, MYC, FAM3D, BNC2, TSPY3, WIPF1, GIMAP8, ACP5, FAM78A, MMP2, HPN, CCL14, BATF3, UBASH3B, ZSWIM3, TAS2R45, PILRA, FBLN5, RNF39, SYN3, APOBR, NBL1, RNF148, RENBP, TBC1D10C, FBLIM1, GLIPR1, TMPRSS13, TNS1, TSPAN33, LIM2, TRIM47, EEIG1, CIDEC, ORM1, GPR137B, FXYD3, S100A3, HDGF, GNGT2, HLA-B, SLC6A2, ARHGAP22, CXCR3, SLC46A3, REM1, SERPINA1, MINDY2, SNAP25, TYMS, DDX27, KLK10, FGR, RRAS, GAL3ST1, TPRG1, CFB, VSIG4, GABBR2, CIITA, LYZ, RETREG1, MLC1, CYTIP, KIR3DL3, TAS2R1, CEMIP, ARRB2, KANSL1L, TMOD1, PIP, HOXD1, PLXNC1, EDN1, GZMH, PLAU, TAGLN, PNMA2, GRIA3, SYNPO2, CD72, TRAF3IP3, CCDC106, CD33, THBS2, GPSM3, CEBPD, FXYD5

Column: lnae036_suppl_supplementary_tables_s2.xlsx-Down-regulated-GSE103465
Genes (886): NT5C, ATP5MK, THSD1, GPAT4, FLAD1, DCAF13, ETFA, DPH3, INTS15, SDHB, PHPT1, NUP155, HOXD3, NFKBIZ, MTCH2, BRAP, MTHFD1L, BRAT1, PITRM1, CLDN12, RMC1, ADPRS, PLGRKT, PCSK7, STX2, NBPF11, TSNAX, TUBA1C, NSMAF, C1QBP, CDK2AP1, AP3S1, CCNL2, ERH, GTF2A2, COPS8, TCEAL4, KIAA0040, MRPS30, ANP32E, TTPAL, TJP1, SLC5A6, TFB2M, HDGFL3, ILKAP, YTHDC2, MRPL47, VPS11, TRMT61B, EIF2B4, SRA1, TUBA1A, MTERF1, STK36, FUS, ARMH3, PAN2, VDAC3, ACOT1, ATP5MC1, TOPORS, LYRM1, MRPL40, PPP1R14B, TPM4, COPS3, NDUFB6, PARP12, TIMM23, ENTREP3, CAP1, CZIB, FERMT2, GALT, NDUFA9, CCNJ, CSTF3, DUSP2, ELMO2, TMEM200B, EMILIN2, TIGAR, C11orf96, NANS, ACTL6A, SLC25A46, BARD1, FASTKD1, BZW1, ZC3H4, IFT27, MLEC, H2AC18, UGDH, MMD, CHST12, ANAPC1, PTRH2, ZC3H14, SS18L2, CAVIN3, GRPEL1, MIF, RBM6, ELOB, NDUFB8, TRPC1, SPCS3, CEBPB, ZNF140, DNAJC25-GNG10, FUNDC1, SOD1, DAZAP1, ITGB1BP1, WHAMM, TUBA1B, RWDD2A, IGSF9, SLIRP, NUPR1, CHFR, KNSTRN, PIM1, GAPDH, WASHC2C, WDR59, MFN1, FAM20A, KLRC1, MED17, ACYP2, GALK2, DENND4B, WDR54, EDARADD, DDX41, SCO2, KLF10, PNO1, POP5, NAE1, LONRF1, HES6, DTD1, CCNH, CCDC112, NT5C3A, OSGEP, DZIP1, GORASP2, SCAF4, ARPC1A, SH3PXD2B, SPTSSA, UBL5, SNRPD1, C11orf58, CDC42EP3, MEN1, ZSWIM6, IFT43, ARHGEF18, C8orf82, MAP1S, AMZ2, RBBP8, ANXA5, NUP50, ENTPD4, ID2, EBF1, FHDC1, CYCS, UBE2E2, ZNF83, PSMC2, FAM149A, KCTD10, UBE2N, DEPTOR, CENPW, MPRIP, ZFAND2A, CCZ1B, ZNF23, ANXA6, GPI, TERF2IP, FARP1, DDA1, CCNK, LRRC8A, PSMB10, ZNF862, LONP1, COX6B1, GSDMB, BAG2, PWP2, NAT1, WDR1, SNX24, FLNA, NKTR, RAP2C, DUSP1, TMSB4X, DHX38, PCGF5, HNRNPA2B1, TRAF5, MRPL18, MMUT, CENPM, TUBB2A, RAP1B, CMC2, CDC16, POLR1C, HMGCS1, GTF3C6, VPS4A, HUS1, KIN, SERTAD3, CD151, GNG5, IFT80, NAGK, SDF2L1, CRLS1, MAP3K4, MSN, PUS1, IER2, COX20, RNASEH1, ZSCAN9, ACTB, SETX, LUC7L, DOCK10, PUS7, NDUFA1, CLIC4, MAPKAPK5, GBP1, CARS1, ZNF77, SACK1H, MICALL1, JPT1, ZNF92, CDH13, ITGAE, PDCL3, OPA1, CHMP1B, NELFE, LSM10, DONSON, DOCK5, SPOCK1, TTC27, PCYT1A, SLFN12, MKKS, SLC38A6, MYLK, NCAPD3, METTL23, WDR73, TAF9, ACTN1, PIM3, ZNF281, DIABLO, CHKA, RBFA, LAMA5, TEP1, ODC1, INSR, CHCHD1, RAB18, ZBTB1, TPM1, PLAGL1, WSB2, EFHD2, MPV17, FYRD1, FIG4, TBCB, MX1, TXNDC17, MRPS7, FNBP4, ALG5, MAGOHB, ATP5IF1, C6orf136, RNF214, ZBED5, ECHDC3, UBA2, RCCD1, RANBP6, DNPEP, ARPC5, IER3, ATP5MF, CDC42BPB, TTC12, TUBB4B, RPS16, DTD2, LDLR, SCO1, RFTN1, ANAPC10, VPS16, COMMD7, KLHL13, LIMK2, AMMECR1, RER1, ALYREF, MRPS26, PSMD14, FAM135A, OAZ1, NARS2, FBLN5, SLC39A13, PSMD12, MRPS21, RPL26L1, FLOT1, MRPL39, PARP6, TRIP4, SH3BGRL3, GDAP2, TCEAL9, YRDC, GAS1, HK1, EDN1, NXF1, IRF2BPL, GNPDA1, EPB41L3, C4orf33, SS18L1, DPH1, DRAM1, NEK4, TMEM45A, NDUFAF3, NDN, TUFM, SF3B5, MIA3, DESI1, RBX1, ARPC5L, FLNB, VDAC1, SLC35E2B, DDX18, RIDA, C3, RP2, TSFM, NDUFS6, HPS5, TRIR, TMEM70, INIP, SAMD5, MEIS1, TAF10, INTS12, SNX2, PCDHB2, ARIH2, KARS1, HAUS1, USP20, MITF, ACTG1, NIBAN2, PLS3, ACTR3, TIMP1, NUBP1, ERMARD, PLCG2, GPR180, UBN2, RRAS2, MGRN1, TTC39C, ABCC3, STS, SETD5, ANKRD49, UFD1, NDUFA2, CEP43, MRPL21, AHCTF1, TUBB6, UHRF2, GPN3, TADA1, GMPPB, DYNC2I1, MRPL34, KPNA2, TMA7, PCNX4, ADO, ZNF44, NDUFV1, PTCD3, FTSJ1, SNRPF, RYBP, SNF8, ZNF561, MAP3K12, SHOC2, PSMC4, ARL5A, ANAPC5, PIEZO1, RFFL, MRPL36, IWS1, STX4, PWP1, CHD1, PGK1, CMTM7, MAP3K5, ARHGDIB, PILRB, CETN2, DUSP12, WDR91, RRAGA, PROCR, TRMT5, ZZZ3, LATS2, PEX39, GON7, TMEM147, CXCL14, ATP5PO, PPCS, PFDN6, NUP93, ZFP36, ELOC, MYADM, NDC80, DSTN, FOS, HSBP1L1, METTL5, LSM5, EIF2B1, SHC1, CDK5RAP1, CCNQ, MORF4L2, ZNF443, CAPZA1, RABGGTB, SELENOK, TMEM216, INTS10, DEGS1, ERI1, CSRNP2, NECTIN2, ELF4, COQ10B, CDC42, WSB1, FAU, STX16, SNU13, PLXNA3, MRPL51, DDX21, TRRAP, CD38, NOP16, EXOSC8, ROR2, VEGFB, TMEM222, PREP, RTL8C, SRSF1, CEBPD, GTPBP2, ATP13A3, NXT1, SGTB, TAX1BP1, WBP4, SEC22A, POLR2L, NME1, RTN4, RTRAF, ASS1, ZNF764, TRA2B, NELFCD, HEMK1, RPL22L1, OXSM, MAU2, PEX13, CCDC71, NDUFV3, ARF4, RNF146, PRPF4, EXOSC6, SGK3, SF3A3, MAK16, MRPL24, PTGR3, LIMA1, POLR2H, MRPL58, PSME3, IRF2, ACSL1, EMC6, RPAP1, POLR2G, ATP5MG, LRRC40, GGNBP2, UBLCP1, MCM3AP, RHOQ, PRTG, ZHX1, DCUN1D5, MAGOH, SSR3, CYB5R4, SELENOT, NUDT15, RPL10, AP2M1, TMSB10, C1orf52, LPIN3, FNTA, SLC25A39, NOM1, UCHL3, CKS2, SEC61B, TPMT, KLHL8, GEMIN6, PRNP, NDUFA11, NDUFAF5, FAM234A, HNRNPAB, SRSF8, MOB4, LAMTOR1, EWSR1, PSMB6, LPCAT1, MRPS16, TP53I3, HNRNPF, ANKRD10, MARK3, APOBEC3B, RFX5, RAP1GDS1, ATP5F1C, BAG3, NLRC5, GLMN, COX7B, ESYT1, YBX1, DUSP6, ZNF207, GUCY1B1, MTPAP, DSN1, STIL, GOPC, IRAK1, SPIN2A, YEATS2, NDUFAB1, MOSPD2, HIGD1A, WDR20, MTHFS, GNAS, TOMM5, ZNF225, NAPG, ZCCHC9, SSB, IFRD2, LARP6, HADH, CCT6A, IFITM2, DGUOK, CYP2R1, PSMD11, FHL2, VPS29, PYGL, GLCCI1, BDH2, STAT6, NDUFA12, ZNF354A, RASA4, SLFN11, COX5B, DHTKD1, PPP2CA, SIPA1L2, ATXN7, PNPT1, LYN, PPP3CC, NDUFB1, THY1, PSMD6, BUB1, CDC37, TUBB, CCDC14, BTBD6, PARVA, CORO1C, PSMB1, TAMM41, AASDHPPT, MYL12B, TUBE1, RBMS1, MCMBP, CISH, UBC, NUDC, GNPAT, TAF4, USP40, ACOX3, ITPA, UBR4, ELAC2, PCNA, BTN3A2, PAEP, UBE2K, PSMC5, NUP188, ZBTB34, MASTL, SRSF7, PGAM1, CNN3, CD248, TWF2, VCAN, RRP36, APRT, RPP21, VCP, FAM50A, EFEMP1, MRPS10, ZNRD2, KRCC1, ASNS, UGCG, MFSD2A, BLCAP, UBE2D1, TRIAP1, PRPF39, GMPPA, MICU2, EMC8, SLC35E3, CYP20A1, ILK, CGGBP1, LTBR, DHX32, BBS2, SLC8A1, PPRC1, TAGLN, SNRNP48, MED13L, PFDN2, PAICS, OGFOD1, CENPK, TUBB3, MCUB, NAA38, GTF3A, DEF8, CARHSP1, CTTN, SRM, PRPF38B, TTC28, RORA, HARS2, ATP6V1B2, RMDN1, MARCKS, KNTC1, BCL6, TWF1, ZNF595, LYPLA2, WFS1, SRSF2, RAC2, CALD1, ADCY3, TMEM43, BTAF1, MED4, C2orf69, ELOA, GPN2, TTI1, GPD1L, COG7, TRAPPC12, ARF1, FGFR1OP2, CHST2, ACSF2, POLB, DECR1, MRPL33, MALSU1, HDIP1, NKIRAS1, WDR11, TJAP1, MRPL27, ABCF3, CHMP1A, ARMCX6, SLC20A1, INPP1, CPSF2, TCEAL3, NQO2, POM121, NUP107, LGALS1, DNTTIP1, MTERF3, SLC52A2, RASEF, TRIP6, PSME2, UQCR10, PHF23, MYO1B, TRA2A, SEC61G, BOLA3, PTPRM, SLC25A36, CBX3, PKDCC, SKP1, PSMA3, TCEAL1, MYL6, RUFY3, DDB2, MYL12A, EEF1AKMT2, UBE2F, PAPSS2, PDHA1, SEC22B, XPOT, DOP1B, MTHFD1, SEC23A, ACTR5, VPS37B, RBM39, UFM1, CPSF3, ATP1B3, EID1, ALDH9A1, PRPF18, ROMO1, FAM156A, TUT7, YWHAH, PSMB3, PAWR, HSPB1, FBXW7, GADD45GIP1, MYO1E, CDK5RAP3, TXN, NUDT9, TEX30, PSMA6, PDE6D, SNRPA1, MGMT, PLSCR1, DDX1, KTI12, GSE1, ORMDL1, C1RL, FERRY3, FBXL12, ANKHD1-EIF4EBP3, PPIA, MGME1, BLOC1S5, NDUFA7, RAB17, GPCPD1, HAGH, TUBG1, EIF2B3, FBXO5, GGT1, RIOX1, CFL2, RETREG1, NOP2, GTF2IRD1, CDKN1C, SSR4, TBC1D19, SMAD2, DNPH1, GNL3L, VCPKMT, NNMT, USP24, MITD1, DBNDD2, GSTP1, POLA1, CAPN2

Column: lnae036_suppl_supplementary_tables_s2.xlsx-Down-regulated-GSE111974
Genes (855): RNLS, ZSCAN22, C1QTNF5, OAS2, TIMD4, RUNX1T1, LEFTY2, GTF2E2, ENC1, HOXD11, RAMP3, APOBEC3B, BMPER, IFI16, HNRNPAB, CXCL9, DOK5, PIP5KL1, NCR3LG1, CYP3A5, STARD5, TDO2, EDEM1, CD93, RNF146, PARL, TENT4A, NCAPG2, RAB33A, SNAP25, CCBE1, ADORA3, RGS18, CXCL10, FAM131B, MRC1, PROM1, ADAMTS19, TLDC2, ECSCR, CPLX1, PSG8, GPR18, BLM, GSDMC, NNAT, SPAG7, PDLIM4, MAGEF1, KLRC4, EPAS1, FUS, VDAC3, HNRNPCL1, LGI2, STAB2, CDH24, CA11, RAB32, HAUS3, TUB, FRS3, CD38, ADSL, KIF2C, AGT, KIF20A, AVP, NIPAL4, CENPA, ERI1, RND3, CKAP2L, C8B, NKAIN3, MYL9, CCR1, CCL23, KIR2DS2, ACP2, CGGBP1, JAM3, GIMAP5, SDF2L1, TMEM38B, ETFA, BEND5, CABP5, ALOX5AP, PLPP4, ASTN1, CALHM6, SPDL1, SRPX2, KIR2DL2, ARID5B, AMBP, ASB2, SPC25, KLRK1, ANO4, RNASE2, SERPINI1, CES1, GPR65, TOMM22, ENPP2, RAB13, EOMES, COL24A1, ZNF205, CD48, MCM4, CALM1, TMEM140, SYNPO, MRGPRF, NBN, CLEC1A, HPGDS, KCNAB3, CCDC89, TMPRSS2, ASB9, TMEM81, C8orf48, OR4K1, PRKAR1A, NAGA, UGT1A6, HOXD13, PSMC5, MSTN, ACKR1, SPC24, MED28, WNT5B, CNN1, TBXAS1, KCNK12, NSMCE3, PFN2, DHX29, TTC4, GPR4, PRKAG1, PRR5L, CTSS, INAVA, SYT11, GADD45A, NHEJ1, OR10A5, JMJD1C, SEMA7A, WT1, TCEAL2, NUDT10, PPIB, CENPW, OTUB2, EIF3F, L3HYPDH, CXCR3, CNPY4, SNCA, TCEAL6, CLSTN3, GPR179, MADCAM1, HAUS1, PRC1, EBI3, UBA6, MAF, RGMA, TWIST2, PNMA1, KLRC3, TFEC, PEG10, SMTNL2, PAPSS2, CCDC80, NLRC3, EVC, MAP4K3, CNIH1, PRPS1L1, H4C16, FCGR2A, MRPS23, F2RL2, ZNF121, EFEMP1, TM2D3, NCKAP1L, RAD17, RHOD, MLLT11, RNASE4, GPR63, DDX50, INTS7, OAS1, SNRPA1, RSPO3, RNASE6, PTGIR, MX1, IRAK2, NDC80, PRICKLE2, GPR171, TRIB2, THEMIS, CTHRC1, FNDC4, COX10, BTK, SYNM, LIPC, SFRP1, BTG1, CRTAM, ALG9, CIT, PNMA2, EGFLAM, ANLN, PDPN, AKR1B15, H2AC16, TMEM64, SAMSN1, CASKIN1, MED10, MTFR2, ZNF366, PALM2AKAP2, PTHLH, HHEX, CDKN3, NMT1, ACAA2, MSRB3, RAB31, ATP6V0E1, ALDH1A1, SEMA6A, OASL, ASB8, LAMC2, MAT2B, NAP1L2, L3MBTL3, CRIPTO, WDR76, VNN2, EML2, PLAT, RBM3, SNAI2, PTGIS, DYNLT5, LCTL, ZNF454, SIRAL1, TMCO1, SESN3, AURKB, KCNK2, FOXM1, FYB1, C1orf162, CDKN2C, LPCAT1, DECR1, IFI27L2, OSTC, TMEM200A, GJA1, PSG6, ZNF768, DSE, SLC35F6, CDH3, DHX9, GIMAP2, TARS3, SAMD3, EXOSC7, HSPB6, MLC1, ANO8, VIPR2, VPS29, CPZ, BATF3, TGFBI, PGBD5, BHLHE23, TOP2A, RRM2, PKIB, ANXA2, OSTCP2, RPS3, BTD, KIF26A, DHFR, TEX2, IST1, ITIH3, HAS2, PCSK1, MELTF, LY86, IL17D, INSIG2, NETO2, HSPB9, OR9A4, FOXK1, GALNT11, SLC5A3, CD300A, CFHR3, ZNF232, GPR34, IER3IP1, GJA5, CD53, NDUFA9, LTBP2, RNF114, S100A9, RASGRF1, TNFRSF8, RAB6D, HSPA12A, MRFAP1, CFB, IFIT3, CDC25B, MAGOH, C20orf141, SLC1A4, H3C4, SRSF12, NMB, LANCL2, GUCY1B1, HPDL, SYT13, TMEM35A, PDZK1, CFH, IRAG1, PRL, ZNF222, KCNA2, APAF1, LY6E, LDHA, TMEM255A, KDR, CUTC, MRAS, FASLG, KCND2, OR51E2, SLC16A14, IGFBP3, NAGS, BAZ2A, SHISAL2B, DRD2, TGM2, FGF2, IFI44, CDCA4, AFG2A, TMEM71, LAPTM5, HLA-DRA, C7orf25, LCE1B, GLUL, SLCO4C1, MNDA, DEPDC1B, OIP5, GLIPR1, MMRN1, RBP1, FOXF2, SLC7A11, PHLDB2, MS4A6A, SLA, TREM2, FCER1G, ARHGEF26, FGL2, TMEM191C, DNAJC25, RGS1, PTTG2, SHOC2, ADAM28, JAKMIP2, LIX1L, MLPH, CEP152, RPL39L, COQ2, MYADM, GEMIN2, MED29, MS4A4A, KRTAP15-1, CD3D, CHST1, SLC1A5, CDH13, MYL2, DOCK11, KIFC1, CHTF8, APOBEC3C, ITM2A, RDH12, CMTM6, MOCS1, CLEC4A, ERP27, HOXC6, TMEM92, CENPH, TUBB2B, VASH1, BIN2, VCAM1, GINS4, FAM133A, SEMA3E, TRA2A, RAP2A, CENPU, MT-ND6, SLC43A3, ZSCAN5B, CCDC177, IGSF10, CPVL, NUSAP1, ADAM19, RFTN1, SUPT16H, PADI1, SST, SELL, GBP1, RAB38, RUBCNL, CHRNA5, HTR2B, MATN3, GOLM1, LGALS9C, GPR19, ADAMTS16, SRF, PPP2R3A, CCDC3, BNC2, SCN3B, KIF5C, QTRT1, APOBEC3G, CA12, HEXIM1, FBXW8, AKR1B10, ACTA2, MEI1, PCDH19, MYO1E, DEPDC7, SKA1, MAFA, COTL1, FOXB1, FLI1, GIMAP1, BLMH, AAGAB, TMEM33, MTSS2, LILRB5, B2M, UHRF1, RGS20, DKK3, IFIT1, STARD4, TSPAN7, CHSY3, ENG, LAMP3, CAV2, BDKRB1, RFC3, ZFP28, PCSK1N, FRZB, FLRT3, NAT2, PENK, TPM1, PLK4, GNGT2, FDCSP, CASP5, NCAM2, DDIT4L, HAPLN1, SLC23A2, DRAM2, UCHL1, MCF2L2, PLPP1, PLG, CASP1, GLT1D1, HMOX1, CAND2, TCERG1, PEX5, THAP12, KCTD15, CRYM, PRSS3, KLRD1, GZMK, MSANTD2, ZNF329, ULK4, NUFIP1, SDHD, POSTN, ADGRB3, JPT1, UBASH3B, SUMO3, PLEK, GSDME, GIMAP8, RASL11A, TSPAN1, PSMC3IP, MARVELD1, ZSWIM1, KCNK6, CDC5L, WHR1, RFC2, NKX2-1, SPOCD1, KRABD1, NDUFS6, KRTAP17-1, LYAR, C3orf70, HSDL1, GRIN2D, P3H2, HIRA, MEX3B, SRSF9, ERMAP, JDP2, REG1A, TNN, MUC13, PPP4R1, NDUFS2, PLD1, ERCC8, NME7, OBI1, PSMD14, GFPT2, RNF112, NABP2, CDH2, PSG2, DACH1, RDH10, SLC16A7, DCK, DCPS, GNG2, GAS1, THY1, CHEK2, POLE2, OMP, PAMR1, ETV5, WNT10B, IL2RB, TMEM45A, LMO1, NRIP3, CLDN2, KRTAP19-5, RBM7, RAVER1, MFAP4, NUDT11, SLC22A5, FCGR3A, SLCO5A1, SLC39A10, DHX32, BAG2, CLEC14A, ANGPT2, SCAMP4, FBLN5, ATP8A1, PIGW, EMILIN2, VIP, FKBP3, ASPN, STMN2, BST2, ORC6, PCDH17, ST6GALNAC5, GINS2, TAGLN, OR2T34, TRIAP1, SUGCT, KIR2DS3, PDE3B, MS4A1, CXCR6, DTX4, NT5C3B, ACOT9, CHI3L2, EMP3, ANO5, SLC13A1, PCDHB15, UGT3A2, MAP1A, SRSF7, ADAMTS3, SHROOM2, TNC, OLFML1, TCEAL5, PLN, CRYGN, IMPA2, TAF7L, ASS1, ZNF337, RAB8B, PITHD1, INHBA, CFDP1, ILKAP, PISD, KLHL23, LURAP1L, H2AC11, RSPO1, MELK, SOX11, MTMR7, TMSB15A, PDIA5, HEG1, ABHD2, SLC7A7, TMEM219, ESS2, PPP1R2B, ARNT, CTSC, CPXM2, AJUBA, C1orf216, CATSPER4, NGRN, DEK, CAPN9, APMAP, ABCB4, C2CD4C, CHST11, CCNYL1, MEOX2, HNRNPH3, NKAIN1, CNEP1R1, KYAT3, CCNF, POU6F1, SSR2, FZD4, VSIG4, TRIB3, ZSWIM5, ATP8B4, LYVE1, CDC7, MTHFD1L, NEXN, TMEM121B, EXOSC2, NECAP1, CAV1, NCF4, SACK1D, GJA3, DSCC1, ARL9, C2orf78, SH3BP5, APBB1IP, AOC3, CHMP2B, ETS2, SLC35G1, MEX3A, ENO2, WDR36, GLIPR2, SHCBP1, PIMREG, CARD16, SCIN, DEMA1, ANXA13, RASGRP1, P2RY14, RNASEH1, CD96, H1-5, FBXO22, SLC35G2, CYS1, AHRR, CCND2, FOXS1, PRSS23, SPON1, C1QTNF3, PPARGC1A, GNG4, UBE2L6, PLP2, PCMT1, GGT7, ARPC4, EML1, SNRPF, CLDN10, ZNF32, ARL6IP1, GZMA, CXCL11, SOX9, OR8B8, CPS1, PAQR6, CTSK, GIMAP4, PDIA4, KCNE4, GIMAP7, SPTLC2, BRINP2, PDLIM3, GMFG, CST6, PDCD11, RCCD1, SBSN, AOAH, TMED9, RAN, TUBB3, TRAM1L1, MRPL1, MAD2L1, KLHL13, ALOX12, TGFB3, KCNK17, MGP, PRAG1, RCSD1, GSTA4, PTPRO, RARRES1, TOX3, KRT24, IRGQ, ZNF214, LUM, RAD51AP1, RHOH, FSTL5, TUBB6, PLAUR, SH2B3, TTYH3, SLC1A1, C4orf51, SRGN, GPRC5B, PSMA7, GFRA1, THG1L, PPP6R1, CD59, CENPV, PRUNE1, TIPE2, EXO1, CD68, RBM15B, RTP4, RUMY1, EDNRB, CYBB, BCL10, ZNF556, CHGA, AMPH, TNFAIP6, CD109, KCNK3, ALPK2, GPR68, TUBA1A

Column: lnae036_suppl_supplementary_tables_s3.xlsx-Sheet1-Table_S3_DEGs_identified_in_the_integrated_dataset_RIF_versus_CTRL
Genes (174): MEGF10, CAMP, ENTPD3, GJB6, PENK, TNNC1, CYP2C9, DUOXA1, PLA2G4F, SLC1A1, EYA1, PAPSS2, ATP12A, LAMB3, DUOX1, PIK3C2G, SLC16A6, ABCC3, FMO5, C3, HABP2, SLC15A1, SLC7A4, SERPINB9, DPP4, PDE6A, XDH, SLAIN1, SUSD4, CYP3A5, KCNG1, GAST, RSPO3, EHF, ENPP3, RBP4, BIRC3, CATSPERB, PHF8, AKR1B10, THEM4, SIDT1, LBP, GPX3, LRRC1, TCN1, SLITRK5, UPK1B, CDA, TEX101, SST, CBR3, TMED6, EDNRB, STEAP4, HOMER2, FOLR1, EFEMP1, SPINT3, ELP3, NKPD1, GMPR, NALF2, CYS1, RGS9BP, IMPA2, GP2, PEBP4, CREB3L1, PTGS2, DOK5, SLC15A2, CBLC, LIPC, ALPL, HLA-DOB, CA12, ANK3, PLA2G4D, MMP26, HMGCS2, PLD5, ALDH3B2, EDA, PRR15L, MOGAT1, AOX1, MPZL2, GAS1, GLYATL2, IGSF9, CHST4, TMEM144, SLC24A4, EPHB3, PAEP, SYT13, PLA2G2A, ANKRD55, SLC16A7, CDC14A, SCGB1D2, NTRK3, NR4A2, OVOL1, SLC46A2, PIWIL2, GJA1, HPCAL4, SH3RF2, RGS20, PIP5K1B, FXYD4, OPRK1, RNF183, PNMT, AGMAT, GREM2, TMEM92, SBSN, ABCA12, ROS1, CNGA1, SOX9, SPINK1, SLC39A2, NLRP5, TNFAIP6, SOX7, BANK1, TMEM132C, ATP2B2, CAPN6, WNK4, TRPM6, MPPED2, ZBED2, MAP2K6, GLT1D1, STX19, CYP26A1, NPR3, TTC21A, COMP, A2ML1, NUP153, TFCP2L1, CDH16, VEPH1, FXYD2, KCNJ2, SGCD, FAM110C, OR7A5, CKMT2, ADAMTS8, BCL2L10, HSD11B2, ATP6V0E2, ACMSD, BTNL9, MLPH, TFPI2, TSPAN8, TM7SF2, DNER, TM4SF4, KCNK2, CSRP2, PPARGC1A, PDZK1, SLC39A14, ZNF750, IGFBP1
